Source: Rummagene, which extracts columns of genes from supplementary tables. Genes are given as human symbols even where the study used another organism, and not in the table's order.

Genes (8): FZD6, FOXK1, FZD2, WNT2, FOXK2, FZD3, FZD1, FOXM1
Column: oncotarget-06-6040-s001.pdf-2-Gene_Alias
Caption: **p<0.01, and ***p<0.001. Primer pairs for the targets in B can be found in **Supplementary Table 1**

Genes (8): WNT5B, FZD4, FOXO3B, FOXN1, WNT4, WNT5A, FOXO3, FOXO1
Column: oncotarget-06-6040-s001.pdf-3-Gene_Alias
Caption: **p<0.01, and ***p<0.001. Primer pairs for the targets in B can be found in **Supplementary Table 1**

Paper: PMC4467420
